Paper: PMC6216114
Source: Rummagene, which extracts columns of genes from supplementary tables. Genes are given as human symbols even where the study used another organism, and not in the table's order.

Column: ijem-16-04-67332.nxml--Gene_Name
Caption: hub-bottlenecks of the main connected component of the network are identified and listed in **Table 3**  The List of Hub-Bottlenecks of the Main Connected Component of the Network of Differentially Expressed GenesaPOMCF2GCGPTHINSAKT1MAPK3AVPMAPK1GHRHIGF1CGAALBFSHRBRD2
Genes (41): ACTB ACTG1 ADD3 ALDH2 CDH1 CEBPD CGB1 CGB2 CGB3 CGB5 CGB7 CGB8 CRYAB CSH1 CSH2 CSHL1 DLK1 FSHB GH1 GH2 GHRHR GSTP1 HBB IGFBP3 IGFBP5 ITPR1 N4BP2L1 NEFM NR3C1 PLXNC1 POMC PTN PTPN13 RBP4 SAT1 SRGN SV2B TBL1X TGFBR3 TSHB WFDC2

Column: ijem-16-04-67332.nxml--Display_Name
Genes (15): AKT1 ALB AVP BRD2 CGA F2 FSHR GCG GHRH IGF1 INS MAPK1 MAPK3 POMC PTH
